Paper: PMC6660044
Gene lists read by software from the paper's tables and supplementary files (Rummagene). Names were converted to human gene symbols, whatever the organism studied; row order is not kept.

Column: aging-11-102059-s001.xlsx-Foglio1-refgene_TSSpm1kb_Symbol_ol
Caption: tiling regions, most DNA regions were hypomethylated and located in specific chromosomes (Figure 1C, **Supplementary Table 1**)
Genes (6): ERCC4, PRKAR1A, ZNF18, GPR26, PDSS2, POU2F1

Column: aging-11-102059-s001.xlsx-Foglio1-refgene_TSSpm1kb_Symbol_ln
Caption: tiling regions, most DNA regions were hypomethylated and located in specific chromosomes (Figure 1C, **Supplementary Table 1**)
Genes (110): SLC39A14, PRKAR1A, LUZP2, BAX, CELF2, MTMR12, DONSON, FRMD6, POU2F1, LRMDA, CORO6, GCC2, WFS1, DLGAP2, SMIM3, GALNT11, GBE1, DKK1, SCHIP1, SNAPC1, MATN4, GSDMC, TEX101, SPTLC2, ZNF616, TMCC3, CSPG5, GMEB2, BEND3, CCDC117, NPAP1, ATOX1, CFAP70, SIM1, RBM24, TRIM69, PRKCI, STK24, CDH6, UNC13C, SLC38A2, C1QB, LARGE2, RC3H1, SLC20A1, PCCA, PACS1, MT1X, AKAP12, PDIA4, RCOR3, RPRD2, BUB3, LAMA4, TMBIM6, CD276, PCNX1, CHL1, FZD6, MTARC1, DNAH10, SHISA9, MSL2, DCP2, NAA16, ARID2, TAF4B, BRF2, EPRS1, ANKRD10, SYT14, NOBOX, MYCL, DYNC1I2, SRGAP1, TOMM70, DERA, TRAF4, SSPN, MRLN, TCF12, AEBP2, MTMR2, RARB, POU5F2, SCGB1A1, MEIG1, FAM133B, RPS6KA5, TDRD3, ANKIB1, FASLG, RAPH1, ATF1, MYO7B, AKIRIN2, RFPL4B, ARPC1A, KRAS, KITLG, IGF2R, BCL9, DNAH9, PTCD2, FHIP2A, RNF169, MYB, GJD3, DDX46, ZNF326
